Paper: PMC5029672
Source: Rummagene, which extracts columns of genes from supplementary tables. Genes are given as human symbols even where the study used another organism, and not in the table's order.

Column: oncotarget-07-23897-s002.xlsx-PC-NC-Table_S1_Differentially_expressed_genes_in_CRC
Caption: DE lncRNAs were detected between metastasis tumor and normal samples, respectively (Figure 1B and **Supplementary Table S1**)
Genes (1988): ABCA10, ABCA13, ABCA5, ABCA6, ABCA8, ABCA9, ABCB11, ABCC2, ABCC8, ABCD2, ABCG2, ABHD3, ABI3BP, ACAA2, ACACB, ACADS, ACAN, ACBD7, ACSF2, ACSL6, ACTL10, ACTR3B, ACVR1C, ADAM12, ADAM28, ADAMDEC1, ADAMTS12, ADAMTS2, ADAMTS4, ADAMTS6, ADAMTS9, ADCY5, ADGRB1, ADGRF5, ADGRG3, ADGRG7, ADGRL3, ADGRL4, ADGRV1, ADH1B, ADHFE1, ADM5, ADORA3, ADRA1A, ADRA2A, ADRB1, ADTRP, AEBP1, AFF2, AFF3, AGT, AHCY, AHCYL2, AHRR, AICDA, AJUBA, AKAP19, AKAP4, AKNAD1, AKR1B10, AKR1B15, AKR1C4, AKR1E2, ALAS2, ALDH1A3, ALDH3B2, ALDH4A1, ALKAL1, ALKAL2, ALOX15B, ALPG, ALPI, ALPP, AMPD1, ANGPT2, ANGPTL5, ANK3, ANKRD13B, ANKRD20A1, ANKRD31, ANKRD33B, ANKRD40CL, ANLN, ANOS1, ANPEP, ANTXR1, ANXA3, ANXA8L1, ANXA9, AP1S3, APCDD1, APLF, APLN, APOBEC1, APOBEC3B, APOLD1, APPL2, AQP6, AQP7, AQP8, AQP9, AREG, ARHGAP20, ARHGAP40, ARHGAP44, ARHGDIG, ARID3A, ARL14, ARL9, ARNT2, ARPP21, ARSI, ASB11, ASB9, ASCL1, ASCL2, ASCL5, ASGR1, ASIC1, ASPA, ASPHD1, ASPM, ASPN, ASTN1, ATAD2, ATAD3C, ATCAY, ATG9B, ATP11A, ATP6V0D2, ATP6V1C2, ATP6V1G2, ATRNL1, AUNIP, AURKA, AVIL, AVPR1B, AXIN2, AZGP1, B4GALNT4, BACE2, BACH2, BANK1, BCL2, BCL2A1, BDNF, BEAN1, BEND4, BEST4, BFSP1, BFSP2, BGLAP, BGN, BHLHA15, BHLHA9, BHLHE40, BICD1, BIRC5, BIRC7, BLK, BMAL2, BMP2, BMP5, BMP6, BMP7, BMX, BNIP3, BOP1, BRCA1, BRCA2, BRINP2, BRIX1, BRSK2, BTBD16, BTLA, BTNL3, BTNL8, BUB1, BUB1B, BYSL, C10orf105, C11orf86, C14orf180, C16orf54, C16orf89, C1QTNF7, C1orf105, C1orf115, C2, C20orf144, C2CD4A, C2CD4B, C5orf34, C5orf46, C6orf15, C8G, C9orf43, CA1, CA10, CA12, CA2, CA4, CA7, CA9, CABYR, CACNA1A, CACNA1D, CACNG7, CACNG8, CADPS, CALCA, CALHM1, CALML3, CALU, CAMK2A, CAMK2B, CAMK4, CAMKV, CAPN13, CAPNS2, CARD14, CARMIL2, CASP7, CATSPER1, CATSPERG, CAV3, CBARP, CBLN2, CBX2, CBX3, CBY2, CCDC13, CCDC148, CCDC150, CCDC17, CCDC198, CCDC68, CCDC78, CCDC86, CCL20, CCL23, CCL24, CCL5, CCL7, CCN4, CCN6, CCNA2, CCNB1, CCND1, CCNF, CCNO, CCNP, CCR10, CCR2, CCR8, CCT6A, CD160, CD163L1, CD19, CD1A, CD200R1, CD22, CD27, CD300E, CD3E, CD44, CD48, CD55, CD7, CD79A, CD79B, CD8A, CD96, CDC14A, CDC25A, CDC25B, CDC45, CDC6, CDCA3, CDCA5, CDCA7, CDH10, CDH11, CDH16, CDH22, CDH3, CDH6, CDHR2, CDHR5, CDK1, CDK3, CDK8, CDKL1, CDKN2A, CDKN2B, CDKN3, CDR2L, CDT1, CEACAM1, CEACAM3, CEACAM4, CEACAM6, CEACAM7, CEBPB, CECR2, CEL, CELF4, CELSR1, CELSR3, CEMIP, CENPA, CENPF, CENPI, CENPN, CENPP, CENPW, CEP55, CEP72, CERCAM, CES3, CFAP157, CFAP206, CFAP20DC, CFAP251, CFAP263, CFAP300, CFAP45, CFAP74, CFAP92, CFAP95, CFB, CFD, CFI, CGB5, CGREF1, CHAD, CHAF1B, CHAT, CHD5, CHEK1, CHI3L1, CHODL, CHP2, CHPF, CHRDL2, CHRNA6, CHSY3, CIBAR1, CIDEC, CILP2, CIMAP2, CIMIP2C, CIP2A, CITED1, CITED2, CKAP2, CKAP2L, CKB, CKLF-CMTM1, CKM, CKMT2, CKS2, CLC, CLCA4, CLCN1, CLCN4, CLCNKA, CLDN1, CLDN10, CLDN14, CLDN16, CLDN18, CLDN19, CLDN2, CLDN23, CLDN6, CLDN9, CLEC10A, CLEC17A, CLEC3B, CLEC4D, CLEC4E, CLEC5A, CLEC9A, CLIC5, CLMB, CLSPN, CMA1, CMBL, CMSS1, CMTM5, CNGB1, CNIH3, CNN2, CNNM2, CNNM4, CNR2, CNTN1, CNTN2, CNTN4, CNTN5, COL10A1, COL11A1, COL12A1, COL15A1, COL18A1, COL19A1, COL1A1, COL1A2, COL22A1, COL27A1, COL3A1, COL4A1, COL4A2, COL4A3, COL5A1, COL5A2, COL5A3, COL6A3, COL6A6, COL7A1, COL8A1, COL9A1, COL9A3, COMP, CORIN, CORO2B, COXFA4L2, COXFA4L3, CPA4, CPAMD8, CPB1, CPLX3, CPM, CPN1, CPNE1, CPNE5, CPNE7, CPNE8, CPS1, CPXM1, CPZ, CR2, CRABP1, CRABP2, CRACD, CREB3L3, CREG2, CRIPTO, CRISPLD1, CRTAM, CRYBB3, CSE1L, CSF2, CSF3, CSF3R, CSMD2, CST1, CST2, CST4, CST6, CTHRC1, CTNNA2, CTNND2, CTPS1, CTSV, CTSW, CWH43, CXCL1, CXCL10, CXCL11, CXCL13, CXCL17, CXCL2, CXCL3, CXCL5, CXCL6, CXCL8, CXCR1, CXCR2, CXCR5, CYP24A1, CYP27B1, CYP2B6, CYP2D6, CYP2W1, CYP3A4, CYP4F12, CYP4F3, CYP4X1, CYSRT1, DAB1, DACH1, DAO, DBNDD1, DCAF13, DCANP1, DCLK3, DCSTAMP, DDIAS, DDIT4, DDN, DDX21, DDX60, DEFA6, DERL3, DGAT2, DHCR7, DHDH, DHRS11, DHRS2, DHRS7C, DIAPH3, DIO2, DIRAS2, DISP2, DKC1, DKK2, DLEU7, DLGAP5, DMBT1, DMBX1, DMKN, DMRT3, DMRTA1, DMRTA2, DNA2, DNAAF11, DNAAF3, DNAAF4, DNAH14, DNAH17, DNAH2, DNAH5, DNAH9, DNAI4, DNASE1L3, DOK5, DPEP1, DPEP3, DPF1, DPF3, DRICH1, DSC3, DSCC1, DSG1, DSG3, DSG4, DSN1, DTL, DUOX2, DUOXA2, DUSP14, DUSP15, DUSP26, DUSP4, DUSP9, E2F1, E2F5, E2F7, EBF2, ECEL1, ECRG4, ECT2, EDIL3, EDN2, EDN3, EDNRA, EFNA3, EGFL6, EGLN3, EGR4, EIF3B, EIF4E3, EIF5A2, ELAVL3, ELAVL4, ELF5, ELFN1, ELOVL5, EME1, EMILIN3, EML5, EMX1, EN2, ENC1, ENDOD1, ENHO, ENPP6, ENTPD5, EPB41L3, EPDR1, EPGN, EPHA10, EPHB1, EPHB3, EPHX2, EPHX4, EPOP, EPYC, ERCC6L, EREG, ERICH3, ERLN, ERV3-1, ERVMER34-1, ESM1, ESR2, ETFDH, ETHE1, ETV4, EVA1A, EVI2B, EVPL, EVPLL, EVX1, EXO1, F2R, F2RL2, F5, F7, FABP1, FABP6, FADS1, FADS2, FADS6, FAM107A, FAM111B, FAM135B, FAM151A, FAM163B, FAM167B, FAM180B, FAM227A, FAM89A, FANCB, FANCI, FAP, FASLG, FBXO41, FCAR, FCER2, FCGR1A, FCGR3A, FCGR3B, FCMR, FCN3, FCRL1, FCRL2, FCRL3, FCRL4, FCRL5, FCRLA, FERMT1, FETUB, FEZF1, FGF14, FGF18, FGF19, FGF23, FGFR2, FGFRL1, FGL2, FIGNL1, FILIP1L, FIRRM, FJX1, FKBP10, FLT3, FLVCR2, FMO1, FMO5, FN1, FNDC1, FNDC11, FNDC9, FOLH1, FOSL1, FOXC1, FOXD1, FOXF2, FOXM1, FOXP3, FOXQ1, FOXS1, FPR1, FPR2, FREM2, FRMD1, FSCN1, FSIP2, FSTL3, FUCA1, FUT1, FXYD1, FXYD3, FXYD5, FZD10, FZD9, G0S2, G6PC1, GABRD, GABRG1, GABRP, GAD1, GALNT14, GALNT6, GALNTL6, GALR1, GAS2, GATA4, GBA3, GBX2, GCGR, GCM1, GCNT2, GCNT3, GCNT4, GCSAML, GDF15, GDPD2, GDPD3, GDPD5, GEM, GFI1B, GFRA2, GGCT, GGT6, GINS1, GINS2, GINS4, GJA3, GJA4, GJB4, GJB5, GJC3, GLDN, GLP2R, GLS2, GLTP, GLYATL1, GMNC, GNA11, GNG13, GNG4, GNG7, GNGT1, GOLGA6L1, GOLGA7B, GOLT1A, GPA33, GPER1, GPR119, GPR12, GPR143, GPR15, GPR158, GPR174, GPR18, GPR19, GPR3, GPR4, GPR55, GPR84, GPSM2, GPT2, GPX8, GRAMD2A, GRAMD2B, GREB1L, GREM2, GRHL1, GRHL3, GRIA3, GRIK4, GRIN2B, GRIN2D, GRINA, GRM2, GRM8, GRP, GRPR, GSDMA, GSDMC, GSG1L, GSTM2, GSTM5, GTF2F2, GTF2IRD1, GTF3A, GTSE1, GTSF1, GUCA1A, GUCA2A, GUCA2B, GZMB, GZMM, H2AC15, H2AC16, H2AC17, H2AC25, H2BC13, H2BC15, H2BC17, H2BC18, H3C13, H3C8, H4C4, H4C5, HABP2, HAGHL, HAPLN3, HBA1, HBA2, HBB, HCAR1, HCAR2, HCAR3, HCN1, HECW1, HECW2, HELLS, HEPHL1, HES5, HEYL, HGF, HGH1, HHLA2, HIGD1A, HILPDA, HJURP, HKDC1, HLA-DOB, HMGA1, HMGCLL1, HMGCS2, HMMR, HMX2, HMX3, HOGA1, HOMER1, HOXB8, HOXC11, HOXD4, HPCA, HPCAL4, HPGD, HPGDS, HPN, HPSE2, HRCT1, HRK, HROB, HS6ST2, HS6ST3, HSD11B2, HSD17B2, HSF2BP, HSP90AB1, HSPA1A, HSPD1, HSPH1, HTR1D, HTR3A, HTR3C, HTR3E, HTR7, HTRA3, HTRA4, IARS1, IBSP, IER3, IER5L, IFI44, IFI6, IFITM1, IFITM3, IFITM5, IFT56, IGF2BP3, IGFBP5, IGFBP7, IGFL1, IGFL2, IGFL4, IGLL5, IGSF23, IGSF9, IKZF3, IL11, IL16, IL17A, IL17C, IL17F, IL17REL, IL1A, IL1B, IL1R2, IL1RN, IL2, IL23A, IL24, IL36RN, IL6, IL6R, IMPDH1, INHA, INHBA, INHBB, INSYN2B, IQCN, IQGAP3, IRAG2, IRAK2, IRF4, IRX2, IRX3, IRX6, ISM1, ISM2, ITGA11, ITGA2, ITGA5, ITGA8, ITGAD, ITGAL, ITGB7, ITGB8, ITGBL1, ITM2A, ITM2C, ITPKA, IZUMO2, JADE3, JAG2, JCHAIN, JPH1, JPH4, KBTBD13, KCNA3, KCNA4, KCNA6, KCNE2, KCNE4, KCNH4, KCNH8, KCNIP4, KCNJ15, KCNJ8, KCNQ5, KCTD4, KDELR3, KHDRBS2, KIAA1549, KIAA1549L, KIF14, KIF18A, KIF18B, KIF19, KIF20A, KIF23, KIF24, KIF26B, KIF2C, KIF4A, KIF5C, KIFC1, KIFC3, KIR3DL2, KIRREL1, KISS1, KIT, KLB, KLC3, KLF4, KLHL31, KLHL35, KLHL6, KLK10, KLK11, KLK13, KLK6, KLK7, KLK8, KLRB1, KLRC1, KLRC2, KLRC3, KLRC4, KLRK1, KPNA2, KREMEN2, KRT12, KRT16, KRT17, KRT2, KRT20, KRT23, KRT6A, KRT6B, KRT7, KRT80, KRT9, KRTAP5-1, KYNU, LAG3, LAIR2, LAMA1, LAMC3, LAPTM4B, LARGE2, LAX1, LCN10, LCN2, LDHD, LDLRAD3, LEAP2, LEF1, LEMD1, LGALS2, LGALS4, LGALS7B, LGALS9C, LGI1, LGR5, LHFPL4, LHFPL7, LIFR, LILRA4, LILRA5, LIPC, LIPG, LIPN, LMCD1, LMTK3, LOX, LOXHD1, LOXL1, LOXL2, LRP8, LRRC15, LRRC19, LRRC24, LRRC34, LRRC36, LRRC3B, LRRC43, LRRC7, LRRC73, LRRC75A, LRRC8E, LRRIQ4, LRRN2, LRRN3, LRRN4, LRTM2, LTBP2, LTBP4, LTK, LUZP2, LY6D, LY6E, LY6G6D, LY6G6F, LY9, LYAR, LYPD5, LYPD8, LZTS1, MAB21L1, MACC1, MAD2L1, MAL, MALL, MAOA, MAP3K20, MAP4K1, MAP7D2, MAPK15, MAS1L, MATCAP2, MATN3, MBOAT4, MCEMP1, MCM10, MCM2, MCM6, MCMDC2, MDFI, MEF2B, MEGF10, MEI1, MELK, MEP1A, MEP1B, MESP1, MET, MEX3A, MFAP2, MGAM, MGAT5B, MIA2, MIER3, MINDY4, MIXL1, MKI67, MLXIPL, MMP1, MMP10, MMP11, MMP12, MMP13, MMP14, MMP16, MMP2, MMP28, MMP3, MMP7, MMP8, MMP9, MND1, MOBP, MOCS1, MOGAT2, MPP4, MPPED1, MPZ, MRGBP, MRGPRX2, MROH6, MS4A1, MS4A10, MS4A12, MS4A15, MSANTD3-TMEFF1, MSLN, MSX1, MSX2, MT1E, MT1F, MT1H, MT1M, MT1X, MT2A, MTBP, MTFR2, MTHFD1L, MTTP, MUSK, MUSTN1, MXD1, MXI1, MXRA5, MYADML2, MYBL2, MYBPC2, MYC, MYEOV, MYH4, MYL4, MYLK2, MYO3A, MYOM3, MYPN, MYT1L, MZB1, MZT1, NAAA, NAALAD2, NAALADL1, NALF2, NANP, NAP1L2, NAT8, NBPF1, NCAM1, NCAN, NCAPG, NCAPG2, NCAPH, NEBL, NECTIN4, NEIL3, NEK2, NEK5, NEU4, NEURL1, NEUROG2, NFE2, NFE2L3, NHERF4, NIBAN3, NID2, NKD1, NKD2, NKPD1, NKRF, NLRP12, NLRP4, NMB, NME1, NMRK2, NMU, NNMT, NODAL, NOS3, NOTCH3, NOTCH4, NOVA2, NOX4, NPFFR1, NPSR1, NPTX2, NPW, NPY, NR0B2, NR1H4, NR3C2, NR5A2, NRG4, NRN1, NSMF, NT5DC2, NTM, NTN1, NTRK3, NUDCD1, NUF2, NUFIP1, NUGGC, NWD2, NXPE2, NXPH1, NXPH4, NXT1, OCA2, ODAM, OLFM3, OLFM4, OLFML2B, OLR1, ONECUT2, OR51E1, OR8D1, ORC6, OSBPL3, OSM, OTOP2, OTOP3, OTUB2, OTUD6B, OTUD7A, OTX1, OXGR1, OXTR, P2RX1, P2RX2, P2RX6, P2RY1, P2RY10, P2RY12, P2RY14, P2RY4, P4HA3, PACC1, PACSIN1, PADI2, PAEP, PAFAH1B3, PAG1, PAH, PAICS, PALD1, PALM2AKAP2, PALM3, PAPSS2, PAQR4, PAQR5, PARM1, PARVB, PAX5, PAX9, PBLD, PCARE, PCDH11X, PCDH11Y, PCDH17, PCDH9, PCDHA1, PCDHA11, PCDHA3, PCDHB10, PCDHB14, PCDHB16, PCDHB8, PCDHB9, PCDHGA1, PCDHGB5, PCK1, PCOLCE2, PCSK2, PCSK5, PCSK9, PDCD2L, PDCD4, PDE10A, PDE6A, PDE9A, PDGFB, PDGFD, PDGFRB, PDIA2, PDK4, PDPN, PDX1, PDZD7, PDZK1, PEX26, PF4, PFDN4, PGC, PGF, PHF21B, PHGR1, PHLDA1, PHLDA2, PHLPP2, PHOX2A, PHYHIPL, PHYKPL, PIANP, PIERCE1, PIGZ, PIK3CG, PIPOX, PIWIL1, PKD1L2, PKIB, PKMYT1, PKNOX2, PKP1, PLA2G2D, PLA2G4E, PLAAT2, PLAAT3, PLAC8, PLAGL2, PLAU, PLCB1, PLCB4, PLCD1, PLCD3, PLCE1, PLCG2, PLCL2, PLD5, PLEKHA4, PLEKHB1, PLEKHG4, PLEKHN1, PLEKHS1, PLK1, PLPP4, PLS3, PM20D1, PMAIP1, PMEPA1, PMFBP1, PNMA3, PNO1, PNOC, PNPLA1, PNPLA3, PNPLA7, PODNL1, PODXL, POGLUT2, POLR1D, POLR1G, POLR3G, POP1, POSTN, POU2AF1, POU4F1, POU5F1B, POU6F2, PPA1, PPARGC1A, PPAT, PPBP, PPEF1, PPIL1, PPM1H, PPP1R1A, PRCD, PRDM12, PRDM13, PRDX6, PRG2, PRG4, PRKCB, PRKDC, PRKG2, PRMT3, PRND, PROK2, PROX1, PRPH, PRR19, PRR7, PRRT2, PRRX1, PRSS1, PRSS2, PRSS22, PRSS33, PRSS35, PRSS41, PRSS56, PSAT1, PSMA8, PSMC3IP, PSPH, PTF1A, PTGDR2, PTGER4, PTGS2, PTH1R, PTK7, PTN, PTP4A3, PTPN13, PTPRCAP, PTPRH, PTPRR, PUS7, PVRIG, PXDN, PXMP2, PYCR1, PYCR3, PYHIN1, QPCT, R3HDML, RAB31, RAB36, RAB37, RAB39B, RACGAP1, RAD51AP1, RAD54B, RAD54L, RAE1, RAET1E, RAET1G, RAET1L, RASGEF1A, RASL10B, RBL1, RBM28, RBP2, RCAN2, RCN1, RDH12, RECQL4, REEP6, REG1A, REG1B, REG3G, RELL1, RELL2, REM2, RERGL, RETSAT, RFC3, RFX4, RFX8, RGS13, RGS16, RGS4, RGS9, RHEX, RHPN1, RIBC2, RILP, RIMKLA, RIPK2, RIPPLY3, RMDN2, RNASE13, RNASE2, RNASEH2A, RNF112, RNF152, RNF182, RNF183, RNF24, RNF39, RNF43, RNFT2, ROBO2, RP1, RP1L1, RPGRIP1L, RPH3A, RPL22L1, RPP40, RRM2, RRP12, RRS1, RSPO2, RTEL1, RUBCNL, RUMY1, RUMY4, RUNDC3B, RUNX1, RUVBL1, RXFP3, RXRG, RYR1, RYR2, S100A11, S100A2, S100A3, S100A8, S100A9, S100P, SAA2, SACK1A, SACK1D, SALL4, SAMD15, SAPCD2, SAXO5, SBK1, SBSN, SCARA5, SCARF2, SCD, SCG3, SCGN, SCIN, SCML1, SCNN1B, SCNN1G, SCRN1, SCTR, SCUBE1, SCUBE2, SCUBE3, SDCBP2, SEC14L2, SEC14L4, SEC14L5, SEC16B, SECTM1, SELE, SELENBP1, SELENOP, SELP, SEMA6A, SEMA6D, SERPINA10, SERPINA4, SERPINA7, SERPINA9, SERPINB2, SERPINB3, SERPINB4, SERPINB5, SERPINB7, SERPIND1, SERPINE1, SERPINE2, SERPINH1, SEZ6L2, SFRP4, SFTA2, SGIP1, SGK1, SGK2, SGO1, SH2D1B, SH2D5, SH2D6, SH2D7, SH3GL2, SH3PXD2B, SH3TC2, SHCBP1, SHH, SHISA2, SHISA8, SHISAL2A, SHROOM4, SIGLEC6, SIGLEC8, SIM2, SIX1, SIX4, SKA3, SLAMF7, SLAMF9, SLC10A2, SLC10A4, SLC11A1, SLC13A1, SLC13A3, SLC13A5, SLC16A4, SLC16A9, SLC17A4, SLC17A7, SLC17A8, SLC17A9, SLC1A1, SLC1A7, SLC22A23, SLC22A3, SLC22A4, SLC22A5, SLC23A1, SLC23A3, SLC25A34, SLC26A2, SLC26A3, SLC26A9, SLC27A5, SLC27A6, SLC28A3, SLC29A1, SLC2A1, SLC2A5, SLC30A10, SLC30A2, SLC34A3, SLC35D3, SLC35G1, SLC36A1, SLC38A5, SLC39A10, SLC39A12, SLC3A1, SLC45A2, SLC4A11, SLC4A4, SLC51A, SLC51B, SLC5A11, SLC5A6, SLC6A2, SLC6A20, SLC6A6, SLC6A7, SLC7A1, SLC7A11, SLC7A5, SLC8A3, SLC9A2, SLC9A3, SLCO1A2, SLCO1B3, SLCO4A1, SLCO5A1, SLFN14, SLN, SMIM5, SMKR1, SMOX, SMPDL3A, SMTNL2, SNAI1, SNCAIP, SNCB, SNTB1, SORD, SOX14, SOX4, SOX9, SP140, SP5, SP6, SP8, SPAG17, SPARC, SPATA12, SPATA17, SPC24, SPC25, SPDYC, SPHK1, SPIB, SPINDOC, SPINK2, SPNS2, SPOCD1, SPOCK1, SPOCK3, SPON2, SPP1, SPPL2A, SPRED3, SPTBN2, SPTBN5, SPZ1, SQLE, SRMS, SRPX2, SSC4D, SST, SSTR1, SSTR3, SSTR5, ST6GALNAC6, STAB2, STAP1, STC1, STC2, STK31, STMN2, STMN3, STOX2, STRA6, STRIP2, STYK1, SUGCT, SULF1, SULT1A1, SULT1A2, SULT1B1, SULT2B1, SVOP, SYCE2, SYCP2L, SYN2, SYN3, SYNDIG1L, SYNGR1, SYP, SYT12, SYT14, SYT6, TACSTD2, TAFA2, TAFA5, TARP, TAS1R1, TAS2R38, TBC1D10C, TBC1D16, TBC1D30, TBPL2, TBX15, TBX18, TBX20, TCF21, TCF24, TCF7, TCL1A, TCN1, TCN2, TDO2, TDP2, TDRD1, TEAD4, TEDC2, TEF, TENM4, TENT5C, TESC, TESK2, TEX10, TEX11, TEX19, TEX30, TFAP2A, TFAP4, TFF2, TFPI2, TFR2, TG, TGFB2, TGFB3, TGFBI, TGIF2, TH, THBS2, THEMIS, THRB, THY1, TICRR, TIGD4, TIMP1, TINCR, TIPE3, TLCD2, TLCD4, TLR10, TLR3, TLR9, TLX1, TLX2, TLX3, TM4SF1, TM4SF19, TM4SF4, TM6SF2, TMCC3, TMEFF2, TMEM100, TMEM132A, TMEM151B, TMEM156, TMEM158, TMEM171, TMEM178B, TMEM200C, TMEM220, TMEM236, TMEM238L, TMEM253, TMEM255A, TMEM255B, TMEM37, TMEM40, TMEM72, TMEM74B, TMEM82, TMEM97, TMIGD1, TMIGD2, TMPRSS13, TMPRSS3, TMPRSS5, TMSB15A, TMT1A, TNC, TNFAIP6, TNFRSF10C, TNFRSF12A, TNFRSF13B, TNFRSF13C, TNFRSF17, TNFRSF6B, TNFRSF8, TNFSF11, TNFSF15, TNFSF18, TNFSF4, TNFSF9, TNNI3, TNNT3, TNS4, TOMM34, TOP1MT, TOP2A, TP53INP2, TP73, TPD52L1, TPSD1, TPX2, TRANK1, TRAT1, TREM1, TRHDE, TRIB3, TRIM29, TRIM54, TRIM72, TRIP13, TROAP, TRPM6, TRPV3, TRPV4, TSHR, TSPAN1, TSPAN32, TSPAN7, TSPEAR, TSPO2, TST, TTC16, TTC22, TTC24, TTK, TTLL9, TTYH3, TUBAL3, TUBB3, TUBB4A, TWIST1, TYRO3, UBD, UBE2C, UBE2QL1, UBE2S, UBE2T, UBTD1, UCHL3, UCN2, UCN3, UGDH, UGGT2, UGP2, UGT1A1, UGT1A10, UGT1A6, UGT1A8, UGT1A9, UGT2A3, UHRF1, ULBP1, ULBP2, ULBP3, UNC5C, UNC5CL, UNC5D, UNC79, UNC93A, URB2, USH1G, USP2, UTP14A, UTP4, VASH2, VCAN, VEGFA, VEGFD, VENTX, VGF, VGLL1, VIPR1, VIT, VPREB3, VSNL1, VSTM1, VSTM2A, VTCN1, VWA2, VWC2, VWCE, VWF, WASF3, WDR17, WDR4, WDR62, WDR72, WDR77, WNT11, WNT2, WNT3, WNT5A, WNT7B, WNT9B, WSCD1, WT1, XCL1, XCL2, XIRP1, XKRX, XPO5, XRCC2, YAE1, ZAP70, ZBED2, ZBTB12, ZBTB7C, ZC3HAV1L, ZFP69B, ZFR2, ZFTA, ZFYVE28, ZIC2, ZIC5, ZMAT4, ZNF239, ZNF367, ZNF469, ZNF536, ZNF575, ZNF695, ZNF831, ZNF835, ZNRF3, ZP3, ZSWIM4, ZZEF1

Column: oncotarget-07-23897-s002.xlsx-PC-NC-Table_S1_Differentially_expressed_genes_in_CRC_1
Caption: DE lncRNAs were detected between metastasis tumor and normal samples, respectively (Figure 1B and **Supplementary Table S1**)
Genes (1647): A1BG, A1CF, A2ML1, A4GALT, AADAC, AARD, ABAT, ABCA6, ABCA9, ABCB11, ABCB4, ABCB5, ABCC11, ABCC2, ABCC6, ABCG5, ABCG8, ABLIM3, ACAD11, ACADL, ACADSB, ACAT1, ACKR1, ACKR5, ACMSD, ACOT12, ACOT6, ACOX2, ACSBG1, ACSL1, ACSM2A, ACSM2B, ACSM5, ACSS3, ACTC1, ACTG2, ACVRL1, ADAM33, ADAMTS13, ADAMTS14, ADAMTS16, ADAMTS8, ADAMTSL2, ADCY1, ADCY10, ADCY2, ADCY4, ADCYAP1, ADGRL3, ADGRV1, ADH1A, ADH1B, ADH4, ADH6, ADHFE1, ADIPOQ, ADRA1A, ADRA1B, ADTRP, AFAP1L2, AFM, AFP, AGMO, AGT, AGTR1, AGXT, AGXT2, AHCYL2, AHSG, AIF1L, AIG1, AJAP1, AK5, AKAP19, AKAP5, AKR1C1, AKR1C2, AKR1C4, AKR1C8, AKR1D1, ALB, ALDH1A1, ALDH1L1, ALDH2, ALDH4A1, ALDH6A1, ALDH8A1, ALDOB, ALLC, ALOX15B, ALPI, ALPK2, ALPL, AMBP, AMDHD1, AMHR2, AMN, AMPH, AMZ1, ANG, ANGPTL2, ANGPTL3, ANGPTL4, ANGPTL6, ANGPTL7, ANGPTL8, ANK2, ANKRD1, ANKRD55, ANKRD65, ANKS1B, ANO2, ANO3, ANO4, ANO5, ANO7, ANXA9, AOX1, AP3B2, APBB1IP, APC2, APCS, APLP1, APOA1, APOA2, APOA4, APOA5, APOB, APOC1, APOC2, APOC3, APOC4, APOD, APOE, APOF, APOH, APOL5, APOM, AQP3, AQP4, AQP9, AR, ARG1, ARHGAP28, ARID3C, ARK2C, ARSF, ARSI, ARSJ, ART4, ARX, AS3MT, ASAP3, ASB2, ASB5, ASGR1, ASGR2, ASPDH, ATCAY, ATF5, ATOH1, ATP13A4, ATP1A2, ATP2A3, ATP2B2, ATP2B3, AVPR1A, AVPR2, AZGP1, AZU1, B3GALT5, B3GAT1, B3GNT6, B3GNT7, B4GALNT2, BAAT, BARX2, BBOX1, BCAS1, BCHE, BCO2, BDKRB1, BDKRB2, BDNF, BEND5, BEND6, BEST2, BHLHE22, BHMT, BHMT2, BMP10, BNC2, BNIP3, BOC, BRINP3, BTNL3, BTNL8, C11orf86, C14orf132, C14orf180, C16orf89, C1QTNF12, C1QTNF3, C1QTNF9, C1R, C1RL, C1S, C1orf162, C2, C2CD4C, C3, C4B, C4BPA, C4BPB, C5, C5orf46, C6, C7, C8A, C8B, C8G, C8orf34, C9, CA10, CA14, CA4, CA5A, CACNA1A, CACNA1B, CACNA1C, CACNA1F, CACNA1G, CACNA2D1, CACNB2, CACNG4, CADM1, CADM3, CALB2, CALY, CAMK2A, CAMK2B, CAPN9, CARTPT, CASP12, CASP5, CASQ2, CATSPERB, CAV1, CBFA2T3, CBLN2, CBS, CCDC136, CCDC177, CCDC178, CCDC198, CCDC85A, CCDC89, CCL11, CCL16, CCL17, CCL18, CCL20, CCL26, CCL28, CCR10, CCR3, CD14, CD163, CD177, CD1B, CD209, CD226, CD248, CD302, CD34, CD5L, CD79A, CD84, CDC42EP5, CDH2, CDK15, CDKL2, CDKN2B, CDO1, CEACAM7, CEBPE, CECR2, CEND1, CERS4, CES1, CES5A, CETP, CFAP221, CFAP57, CFAP90, CFB, CFC1, CFD, CFH, CFHR1, CFHR2, CFHR3, CFHR4, CFHR5, CFI, CFP, CGNL1, CHGA, CHGB, CHI3L1, CHL1, CHN1, CHODL, CHRD, CHRDL1, CHRDL2, CHRM1, CHRM2, CHRM4, CHRNA1, CHRNA3, CHRNA4, CHRNA7, CHRNB2, CHRNB4, CHRNE, CHST13, CHST4, CHST5, CHST6, CHST8, CHST9, CIDEB, CILP, CITED4, CLC, CLCA1, CLCA2, CLCNKB, CLDN1, CLDN10, CLDN11, CLDN14, CLDN18, CLEC12A, CLEC1B, CLEC4C, CLEC4G, CLEC4M, CLIP3, CLMP, CLTRN, CLU, CLVS2, CMA1, CMKLR2, CMTM5, CNDP1, CNGA3, CNIH3, CNN1, CNNM1, CNR1, CNTN2, COL12A1, COL15A1, COL24A1, COL26A1, COL28A1, COL4A5, COL4A6, COL6A1, COL6A2, COL6A5, COL7A1, COL9A1, COL9A2, COLEC10, COLEC11, COX6A2, COX6B2, COXFA4L3, CP, CPA3, CPB2, CPEB1, CPN1, CPN2, CPS1, CPXM1, CPZ, CR2, CRABP1, CRACD, CREB3L1, CREB3L3, CRHBP, CRISPLD1, CRMP1, CRP, CRYAA, CRYAB, CRYBA2, CRYBA4, CSAD, CSDC2, CSF3, CSPG4, CSTA, CTF1, CTH, CTSG, CTSK, CUX2, CXCL14, CXCL5, CXCL6, CYB5A, CYBRD1, CYP11A1, CYP17A1, CYP1A1, CYP1A2, CYP1B1, CYP21A2, CYP26A1, CYP26B1, CYP27A1, CYP27C1, CYP2A6, CYP2A7, CYP2B6, CYP2C18, CYP2C19, CYP2C8, CYP2C9, CYP2D6, CYP2E1, CYP39A1, CYP3A4, CYP3A43, CYP3A5, CYP3A7, CYP3A7-CYP3A51P, CYP4A11, CYP4A22, CYP4F11, CYP4F2, CYP4F22, CYP4F3, CYP4F8, CYP7A1, CYP7B1, CYP8B1, CYTL1, DAO, DAZL, DBH, DCAF12L2, DCAF4L1, DCDC1, DCDC2, DCHS2, DCLK1, DCSTAMP, DCXR, DDR2, DEFB1, DEFB132, DEPDC7, DEPP1, DES, DGAT2, DGCR6, DGKB, DHCR24, DHODH, DHRS2, DHRS7C, DHRS9, DIO1, DIO2, DIPK2B, DIRAS1, DISP2, DIXDC1, DKK3, DLK1, DMBT1, DMGDH, DMRTA1, DNAH11, DNAJC5B, DNALI1, DNASE1L3, DNER, DOC2B, DPP6, DPPA4, DPY19L2, DPYS, DPYSL5, DSCAML1, DSG1, DTHD1, DTX1, DUOX1, DUOX2, DUOXA2, DUSP26, EBF1, EBF2, EBF3, ECHDC2, ECHDC3, ECM2, ECRG4, EDIL3, EFCAB12, EFCAB5, EFCC1, EFHC2, EFHD1, EFNA5, EFS, EHD2, EHHADH, ELAVL3, ELAVL4, ELFN1, ELOVL2, ELOVL4, EMILIN3, EN2, ENO3, ENOX1, ENPEP, ENPP1, ENPP7, ENTHD1, ENTPD3, ENTPD8, ENTREP1, EOMES, EPHA4, EPHA5, EPHA6, EPHA7, EPHX1, EPO, EPYC, ERN2, ERO1B, ERRFI1, ERVFRD-1, ESR1, ETNK2, ETNPPL, EVA1A, EVX2, EXOC3L4, EYA2, EYA4, F10, F11, F12, F13B, F2, F2RL2, F3, F5, F7, F9, FABP3, FAH, FAM107A, FAM110D, FAM13C, FAM163A, FAM167A, FAM177B, FAM180B, FAM181B, FAM20A, FAM216B, FAM3D, FAM9B, FAT4, FBLN1, FBN2, FBP1, FBXL22, FBXL7, FBXO17, FBXO32, FCGBP, FCGR3A, FCN2, FCN3, FCRLB, FDCSP, FETUB, FEV, FFAR4, FGA, FGB, FGF10, FGF2, FGF21, FGF23, FGF7, FGF9, FGFR1, FGG, FGGY, FGL1, FHL1, FHL5, FIBIN, FILIP1L, FITM1, FLNC, FLRT3, FMO2, FMO3, FMO4, FMO5, FN1, FNDC4, FOLH1, FOXC2, FOXD3, FOXF1, FOXF2, FOXI2, FOXL1, FOXN1, FOXP2, FRMD3, FRMPD4, FRRS1L, FRZB, FST, FTCD, FUOM, FUT7, FXYD1, FXYD2, FYB2, G0S2, G6PC1, GABRG2, GADD45B, GADD45G, GALNT8, GALNTL6, GALR1, GAMT, GAP43, GAS7, GATA2, GATA4, GATM, GBA3, GBP7, GC, GCGR, GCKR, GCSAML, GDF2, GDF7, GFRA3, GGCX, GHR, GIPR, GLDC, GLI3, GLIS1, GLS2, GLT1D1, GLT8D2, GLTPD2, GLUD2, GLYAT, GLYATL1, GLYCTK, GMNC, GNAL, GNG3, GNMT, GOLGA6A, GOLGA6B, GOLGA6C, GOLT1A, GOT1, GP2, GPAM, GPD1, GPLD1, GPM6B, GPR20, GPR37, GPR55, GPR63, GPR88, GPT2, GPX3, GRB14, GREM1, GRHPR, GRIA1, GRIA2, GRIA3, GRIA4, GRIK3, GRIK4, GRIK5, GRIN1, GRIP2, GSG1, GSN, GSTA1, GSTA2, GUCA2B, GULP1, GYS2, GZMK, H1-3, H3C8, HAAO, HABP2, HAL, HAMP, HAND1, HAO1, HAO2, HAPLN1, HAPLN4, HDC, HECW1, HEPACAM, HGD, HGFAC, HHEX, HJV, HK3, HLF, HMGCS2, HMOX1, HOGA1, HOMER2, HORMAD2, HOXC6, HOXD1, HOXD10, HOXD11, HOXD12, HOXD3, HOXD4, HOXD8, HOXD9, HP, HPCA, HPD, HPN, HPR, HPSE2, HPX, HRG, HS3ST2, HS3ST3B1, HS3ST6, HS6ST3, HSD11B1, HSD11B2, HSD17B13, HSD17B6, HSD3B2, HSPA2, HSPA6, HSPB3, HSPB7, HSPB8, HSPB9, HTR2A, HTR3A, HTR4, HYAL1, IDO2, IFITM10, IGDCC4, IGFALS, IGFBP1, IGFBP2, IGFBP5, IGFBP6, IGFN1, IGLON5, IGSF11, IGSF23, IGSF5, IGSF6, IL11, IL17A, IL17B, IL17F, IL17REL, IL19, IL1RAP, IL24, IL27, IL36B, IL4I1, INA, INHBB, INHBC, INHBE, INMT, INSC, INSYN1, IP6K3, IQSEC3, IRAG1, IRX3, ISL2, ITGAD, ITGBL1, ITIH1, ITIH2, ITIH3, ITIH4, ITIH5, ITLN1, ITM2C, JAM2, JCHAIN, JPH2, JPH3, KCNA1, KCNA6, KCNB2, KCNC1, KCNH1, KCNJ10, KCNJ5, KCNK2, KCNK3, KCNK9, KCNMA1, KCNMB1, KCNN2, KCNN3, KCNS2, KCNT2, KCTD8, KDM8, KEL, KHK, KIAA0408, KIAA1614, KIF1A, KIF5A, KIRREL2, KIRREL3, KLB, KLF15, KLK1, KLK7, KLKB1, KMO, KNDC1, KNG1, KRT1, KRT2, KRT24, KRT5, KRT7, KRTAP13-2, KSR2, KYNU, LAMA1, LAMA4, LAMC3, LBP, LCAT, LCN10, LCN2, LCN6, LDB3, LEAP2, LECT2, LEFTY1, LEPR, LGALS12, LGALS9C, LHFPL4, LHX2, LHX6, LHX9, LIFR, LILRA2, LILRA4, LILRB4, LIN7A, LINGO2, LIPC, LMO3, LMOD1, LMX1A, LOXHD1, LOXL4, LPA, LPAR1, LRAT, LRCH2, LRCOL1, LRFN5, LRG1, LRP2, LRRC15, LRRC26, LRRC55, LRRC66, LRRN4CL, LRRTM2, LSAMP, LUM, LURAP1, LVRN, LY6G6C, LYNX1, LYPD2, MAB21L1, MAB21L2, MADCAM1, MAFA, MAMDC2, MAOB, MAP1A, MAPT, MARCO, MASP1, MASP2, MAT1A, MB, MBL2, MBOAT4, MCEMP1, MCHR1, MEDAG, MEIS1, MEOX1, MEOX2, MFAP2, MFAP3L, MFAP4, MFAP5, MFSD2A, MIA2, MIXL1, MKX, MLIP, MLXIPL, MMP1, MMP13, MMP2, MMP27, MMP28, MMP3, MMRN1, MN1, MORN5, MPDZ, MPPED1, MRC1, MRGPRF, MRO, MS4A12, MS4A2, MSR1, MST1, MT1A, MT1X, MT2A, MTHFS, MTNR1A, MTTP, MUC12, MUC17, MUC2, MUC4, MYCBPAP, MYH11, MYH13, MYH6, MYL9, MYO16, MYOCD, MYOM1, MYOT, MYOZ1, MYT1L, N4BP2L1, NACAD, NADK2, NAGS, NALCN, NAT8, NCAM1, NCAM2, NDN, NDNF, NDST3, NECAB1, NECAB2, NEFL, NEFM, NEGR1, NELL1, NEURL1, NEXMIF, NGB, NGFR, NIPAL4, NKX2-2, NKX2-3, NKX3-2, NLGN1, NLGN2, NLGN3, NLGN4X, NNMT, NOS1, NOS2, NOVA1, NPAS4, NPBWR1, NPC1L1, NPFFR2, NPPB, NPW, NPY, NPY2R, NR0B2, NR1H4, NR1I3, NR3C2, NRG2, NRG3, NRK, NRSN1, NRXN1, NSG1, NSG2, NTNG1, NTRK1, NTRK3, NUDT11, NUGGC, NWD1, NXPH4, ODAD2, OGDHL, OGN, OIT3, OLFM2, OLFM3, OLFML2A, OLR1, ONECUT1, ONECUT2, OPRM1, OR51E1, OR51E2, ORM1, ORM2, OSCAR, OSGIN1, OSR1, OSR2, OTC, OTOA, OTOGL, OXCT1, OXER1, OXT, P2RX1, P2RX7, P2RY12, P2RY14, PAH, PAK3, PALM2AKAP2, PANX2, PAQR9, PARM1, PC, PCDH15, PCDH18, PCDH7, PCK1, PCSK1, PCSK2, PCSK5, PCSK6, PDE1C, PDE4D, PDE5A, PDE6G, PDGFRA, PDGFRL, PDPN, PDZD2, PDZK1, PDZRN3, PDZRN4, PEBP1, PECR, PEMT, PENK, PFKFB1, PGBDF, PGLYRP2, PGM5, PHGDH, PHLDA1, PHOX2A, PHOX2B, PI16, PI3, PIANP, PIGR, PIK3AP1, PIK3C2G, PILRA, PIPOX, PIRT, PKHD1, PKHD1L1, PKLR, PLA2G10, PLA2G2A, PLA2G2D, PLAC8, PLAT, PLEKHD1, PLEKHH2, PLG, PLGLB2, PLIN2, PLIN5, PLLP, PLN, PLP1, PLPP7, PLPPR4, PLPPR5, PLXNA4, PMCH, PMP2, PNMA6A, PNPLA3, PODNL1, PON1, PON3, POPDC2, POR, POU3F1, POU4F1, PPFIA2, PPP1R12B, PPP1R1A, PPP1R1C, PPP1R36, PPP4R4, PPY, PRAM1, PRAME, PRDM6, PREX2, PRG4, PRIMA1, PRKAR2B, PRKD1, PRKG1, PRND, PROC, PRODH2, PROS1, PROX1, PROZ, PRPH, PRPH2, PRR18, PRRG3, PRRX1, PRSS35, PRUNE2, PSAT1, PSD, PTCHD1, PTCRA, PTGER1, PTGER2, PTGER3, PTGFR, PTGR1, PTH1R, PTN, PTPN5, PTPRN, PTPRZ1, PVALB, PXDC1, PZP, RAB23, RAB3C, RAB44, RAB9B, RANBP3L, RAPGEF3, RAPGEF4, RARRES2, RASD2, RASGEF1C, RASL12, RBFOX1, RBP4, RBP5, RD3, RDH12, RDH16, REEP2, REEP6, REG1A, REG1B, REG3G, REG4, RELN, REM1, REP15, RET, RGMA, RGN, RGS5, RHBDL3, RHBG, RIDA, RIMBP2, RIMS1, RIMS2, RIPPLY1, RNASE13, RND1, ROBO2, ROR1, ROR2, RORA, RPGRIP1, RPL10L, RPRM, RSPO1, RSPO2, RSPO3, RTBDN, RTL1, RTL4, RTN4RL2, RTP3, RUNX1T1, RXFP1, RXRG, RYR3, S100B, SAA1, SAA2, SAA2-SAA4, SAA4, SALL1, SARDH, SBSPON, SCARA3, SCARA5, SCG2, SCG3, SCGB2A1, SCGN, SCIMP, SCN11A, SCN2B, SCN3A, SCN3B, SCN4B, SCN7A, SCNN1B, SCNN1G, SCRG1, SCTR, SCUBE1, SDK1, SDK2, SDS, SEC14L2, SEC14L3, SEC14L4, SECTM1, SELENOM, SELP, SEM1, SEMA3G, SEMA6A, SEMA6D, SEMA7A, SERINC4, SERPINA1, SERPINA10, SERPINA11, SERPINA12, SERPINA3, SERPINA4, SERPINA5, SERPINA6, SERPINA7, SERPINC1, SERPIND1, SERPINE1, SERPINF1, SERPINF2, SERPING1, SERTAD4, SFRP1, SFRP2, SFRP4, SFRP5, SGCD, SGIP1, SGK1, SHBG, SHC2, SHISAL1, SHMT1, SIAE, SIDT1, SIGLEC11, SIGLEC6, SIGLEC7, SIGLEC9, SIK1, SIM1, SIX4, SLAMF9, SLC10A1, SLC11A1, SLC13A5, SLC15A2, SLC16A11, SLC16A13, SLC16A14, SLC16A2, SLC17A1, SLC17A2, SLC17A3, SLC17A7, SLC18A1, SLC1A2, SLC1A3, SLC22A1, SLC22A10, SLC22A17, SLC22A25, SLC22A7, SLC22A9, SLC23A1, SLC23A2, SLC24A3, SLC25A18, SLC25A42, SLC25A47, SLC26A1, SLC26A4, SLC27A2, SLC27A5, SLC28A1, SLC2A1, SLC2A2, SLC2A9, SLC30A10, SLC34A1, SLC34A2, SLC35F1, SLC38A3, SLC38A4, SLC43A3, SLC44A4, SLC47A1, SLC51B, SLC5A7, SLC60A1, SLC6A1, SLC6A12, SLC6A13, SLC6A15, SLC6A16, SLC6A19, SLC7A14, SLC7A2, SLC8A3, SLC9A7, SLC9B2, SLCO1B1, SLCO1B3, SLCO2A1, SLIT3, SLITRK5, SMAD9, SMIM1, SMIM5, SMLR1, SMOC1, SNAP91, SNCA, SNCAIP, SNCG, SNTG2, SNX10, SOD3, SORCS1, SORCS2, SORD, SOX10, SOX2, SOX30, SOX5, SPARCL1, SPATC1, SPDEF, SPEG, SPIC, SPINK4, SPOCK1, SPON1, SPP1, SPP2, SRD5A2, SRL, SSC5D, SSPN, ST3GAL1, ST3GAL6, ST6GAL1, ST6GALNAC1, ST6GALNAC6, ST8SIA1, STAB2, STAC2, STARD9, STEAP3, STK32B, STMN3, STMN4, STON1, STUM, STXBP5L, STYK1, SUCNR1, SULT1E1, SULT2A1, SV2B, SYNC, SYNDIG1, SYNM, SYNPO2, SYT12, SYT14, SYT4, SYT5, SYT9, TAC3, TACR1, TACR2, TACSTD2, TAFA1, TAGLN3, TAT, TBX10, TBX15, TCEAL2, TCEAL5, TCEAL7, TCF21, TCHH, TCP10L, TDO2, TENM1, TENM3, TENM4, TERB2, TF, TFPI, TFR2, THBS4, THEM5, THPO, THRSP, THSD7B, TIMD4, TIMP1, TINCR, TLCD4, TLL1, TLL2, TLX2, TM4SF19, TM4SF4, TM4SF5, TM6SF2, TM7SF2, TMEM132B, TMEM132E, TMEM151B, TMEM158, TMEM171, TMEM200B, TMEM215, TMEM220, TMEM229A, TMEM253, TMEM35A, TMEM45A, TMEM52B, TMEM61, TMEM86B, TMEM88, TMPRSS6, TMPRSS9, TMSB15A, TMT1B, TMTC1, TNFRSF11B, TNFRSF17, TNFRSF6B, TNFSF11, TNFSF14, TNFSF18, TNIP3, TNN, TNNT2, TNXB, TOX, TP53AIP1, TPH1, TPM2, TPO, TPPP2, TPRG1, TPSAB1, TPSB2, TPSD1, TPSG1, TRAM1L1, TRARG1, TREM2, TRIM40, TRIM55, TRIM63, TRIM7, TRIM72, TRIM9, TRPA1, TRPC5, TRPC6, TRPM6, TRPM8, TRPV4, TSLP, TSPAN1, TSPAN11, TTC36, TTC39A, TTC39C, TTLL6, TTPA, TTR, TUB, TUBB4A, TUSC3, TWIST2, UBD, UCN2, UGT1A1, UGT1A3, UGT1A4, UGT1A9, UGT2B11, UGT2B15, UGT2B17, UGT2B4, UGT2B7, UGT3A1, UNC80, UPB1, UPP2, UROC1, USH2A, USP44, VAT1L, VEGFA, VEGFD, VIP, VIPR2, VIT, VNN1, VPREB3, VSIG2, VSNL1, VSTM1, VSTM5, VTCN1, VTN, VWA5A, VWA5B2, VWC2, VWCE, VWF, VXN, WDR72, WFDC1, WFIKKN2, WIPF3, WNK3, WNT2B, WNT3, WNT5A, WNT9A, XKR4, ZBTB7C, ZC3H12C, ZDHHC15, ZEB1, ZG16, ZIC1, ZNF365, ZNF385B, ZNF385D, ZNF521, ZNF536, ZP1
